Paper: PMC11760387
Gene lists read by software from the paper's tables and supplementary files (Rummagene). Names were converted to human gene symbols, whatever the organism studied; row order is not kept.

Column: 41398_2025_3243_MOESM2_ESM.pdf-113-SERF2
Genes (39): A4GALT ACTR5 ARAP1 ARFGAP3 ATG13 CCT7 CKMT1A CLCN3 COL8A2 CSTPP1 DEPDC1B DIMT1 DPH1 ELOVL7 ERCC8 HYPK IPO11 IQCH KBTBD4 LRRC57 MADD MAP1A MDFIC MNT MTCH2 NAT8 NDUFAF2 NRIP1 PACSIN2 PRADC1 RAB6A SLC39A13 SMG6 SNAP23 SRR STRC TPRKB TRAPPC3 TTLL1

Column: 41398_2025_3243_MOESM2_ESM.pdf-117-Unnamed_0
Genes (5): CLCN3 CYB5R3 IPO11 NDUFAF2 PACSIN2
